Gene lists read by software from the paper's tables and supplementary files (Rummagene). Names were converted to human gene symbols, whatever the organism studied; row order is not kept.

Genes (86): ACAA2 ACACA ACACB ACADM ACADS ACADSB ACADVL ACSL1 ACSL3 ACSL4 ACSL5 ACSL6 AGK AGPAT2 CD36 CEPT1 CHKA CHKB CPT1A CPT1B CPT2 CRAT DECR1 DGAT1 DGAT2 DGKA DGKB DGKE DGKG DGKQ DGKZ ECH1 ECHS1 ECI1 ECI2 FADS1 FADS2 FADS3 FASN GPAM GPAT2 GPD1 GPD2 HADH HADHA HADHB HSD17B10 LPCAT1 LPCAT2 LPCAT3 LPCAT4 LPIN1 LPIN2 LPIN3 LYPLA1 LYPLA2 MGLL MLYCD MOGAT1 MOGAT2 MOGAT3 PCYT1A PCYT1B PCYT2 PEMT PLA2G15 PLA2G4F PLB1 PLIN1 PLIN2 PLIN3 PLPP1 PLPP2 PLPP3 PLPP4 PLPP5 PLPP6 PLPP7 PLPPR2 PLPPR3 PLPPR4 PNPLA2 PNPLA6 SCD SCD5 SLC25A20
Column: pone.0057165.s007.docx-0-Gene_Symbol
Caption: **Table S3**  List of proteins identified in normal human liver and their expression profile in the Human Protein Atlas.(DOCX)  Click here for additional data file

Paper: PMC3581520
